Paper: PMC11030241
Gene lists read by software from the paper's tables and supplementary files (Rummagene). Names were converted to human gene symbols, whatever the organism studied; row order is not kept.

Column: NIHPP2023.06.20.545783v2-supplement-1.pdf-0-Transcript
Genes (11): ANGPT1, BACE1, BDKRB1, GAPDH, GCLC, MT-CO2, NKAP, NR3C1, PLK3, PML, TUBB
